Paper: PMC2709660
Gene lists read by software from the paper's tables and supplementary files (Rummagene). Names were converted to human gene symbols, whatever the organism studied; row order is not kept.

Column: 1755-8794-2-36-S5.xls-SAM_MEIS1up_ALLMLLn-Gene_ID
Caption: MLL mutation displayed clear overexpression for both MEIS1 probes (as well as HOXA9 and HOXA**5**)  Additional file 5AML patients without MLL mutation and MEIS1 upregulated. SAM results from the analysis of 26 AML patients without MLL translocation. Class comparison analysis was performed between AML/MLL- patients with MEIS1-upregulated and MEIS1-downregulated (see hierarchical clustering results for PAM analyses, Figure 3). Probes up-regulated in one group are considered down-regulated in the other, and vice versa  Click here for file
Genes (12): HOPX, HOXA5, MEIS1, HGF, ADRB1, TM4SF1, HOXA9, VOPP1, PALM2AKAP2, SELENOP, SCHIP1, TNS3

Column: 1755-8794-2-36-S2.xls-Supervised_analyses-Unnamed_1
Caption: from L1 and L3 comparison combining 1753 and 710 probes, respectively [see Additional File **2**]  Additional file 2SAM and PAM results. SAM results for MLL translocation-specific (379 probes) and phenotype-specific (622 probes) signatures. In addition, PAM results (15 probes) are listed in a separated column. Probe set number and gene symbol have been provided for each analysis  Click here for file
Genes (295): PALLD, HCK, LONRF1, TBL1XR1, RB1, USP42, SDHC, SCAMP1, AFF4, LMNA, LAMP1, HTATIP2, CTSS, AGA, SPG7, TBXAS1, RXYLT1, ERLIN1, WARS1, ITGB1, HNRNPU, CSNK1E, ZEB2, ABHD12, NDUFS1, GDE1, ADNP, SPIN4, TPK1, KLF7, MSH6, GDI2, NMD3, CLEC2D, SNX1, STS, MED13L, KYNU, TAMALIN, CEP55, RPRD1A, S100A10, SUCLG2, RNASE6, MBNL1, LCP1, EPG5, CTDSPL2, PRXL2A, MKNK2, M6PR, YES1, LY86, REEP3, COPZ1, FUS, KLF11, INSR, SMARCA4, TUT7, FSTL1, RNF24, MIS18A, ASCC1, OAS1, ANXA5, AGTRAP, TMX1, GALNT2, RNF10, ZNF91, PPTC7, LAMP5, RAC2, MS4A4A, GNS, SOX4, MAPK1, JUP, REV3L, TMPO, MARCKS, PRPS2, AP1S2, PPIF, LYN, RREB1, TPM4, RIOK3, RUNX1, ATP6AP2, EGFL7, FCGR2A, H1-10, COP1, CTSB, MLXIP, RIT1, CYB5R4, OSTM1, ZNF827, CBFA2T3, TTC3, ZNF395, GSR, UBXN6, RHOA, KRIT1, CORO1C, ZNF274, SLC25A37, ERG, TMED8, DIPK1B, XPNPEP1, LENG8, ARPC4, KLRK1, GNAS, CDC42EP3, CAMK2D, BID, SLC25A43, NREP, LUZP1, GAS7, GATD3, RC3H2, TRIM14, HNRNPM, ZNF57, VNN1, ARL11, S100A4, CYTL1, P4HB, RBM6, PARVG, CFL1, SOD2, TMEM181, AHNAK, FZD8, CPNE8, SGK3, CAT, LYPLAL1, APLP2, ENO1, CD38, HSPA8, ZNF529, CYCS, CD93, TMED2, WDR41, SRPRB, RAP2B, PRELID1, BCL2L11, ADAM10, PRKAB1, SRSF1, AGPS, HIP1, NKG7, IGF2BP3, ARHGDIB, PLXNC1, PAK2, IAH1, DUSP1, DAZAP2, FKBP5, MEIS1, MSANTD2, RESF1, ZSCAN18, PRKAR1A, ZNF37A, RNF213, N4BP2L2, CUX1, SAMHD1, MAP3K5, CACNA2D4, RASEF, H1-2, RPS27L, DNAJC1, HIPK1, LUC7L3, NFATC2, SYTL1, ALG13, KMT2A, NAMPT, TAGLN2, DOCK5, LONP2, ME2, ASAH1, KRTAP4-7, MORF4L2, SV2A, POLR2J2, WT1, YTHDF3, LARP4B, CASP1, SHANK3, MPHOSPH9, SNX10, NXT2, STK4, NUDT7, BABAM2, SLA, JAK2, RIPOR2, SP3, FLI1, ITGA4, CALM2, SRSF3, STK38, NCKAP1L, EWSR1, PPM1A, IL7R, IDH3A, ASXL2, PTPRC, CD44, NFIC, ESYT2, ELK3, PIK3AP1, ZNF256, MCTP2, HSP90AB1, CYSLTR1, CD96, ATRX, TPP1, ARHGEF3, CRLS1, YTHDC1, PPP1R16B, MEGF6, SMAD1, ETNK1, ZNF329, TOB1, MEF2C, CAB39, TMCO1, CXXC5, WTAP, PDE7A, AKIRIN1, UBR4, ETV6, NR1D2, MAT2A, CAST, KDM5B, AK2, VCAN, CLVS1, TMEFF2, XRN2, TLDC2, PGK1, GLIPR2, HIPK3, UBASH3B, PTGER4, USF3, RANBP9, LTAP1, CAPG, EHD4, PSEN1, CCND2, RSRP1, SCPEP1, SSR1, GTF2H1, CDC50A, SRGAP2C, DCTN4, TXN, AIDA, TBC1D9

Column: 1755-8794-2-36-S2.xls-Supervised_analyses-Unnamed_3
Genes (388): TMEM263, IMPA2, MPEG1, SUSD1, SPNS3, ZNF721, ATP1B1, KIT, ERG, VPREB1, GM2A, MGLL, TYROBP, POU2AF1, DMXL2, SLCO3A1, NIP7, SLAIN1, MGST1, IFI16, RIPOR2, ITGAM, DENND1B, CEBPA, SCD, PGD, BIN2, CFP, OTULINL, ITGAL, LDLRAD4, AGO2, NINJ2, GNS, SYNE3, PRKCE, SELPLG, MYO1F, CLVS1, DPEP2, RCSD1, WARS1, CCN2, YBX3, GPD2, CFD, APLP2, SLC23A1, ALDH2, LIG4, LYN, PSD3, TERF2, C1RL, PARP15, AGA, CSRP1, RAB3D, FNDC3B, NAAA, LCN8, VEGFA, TBC1D9, RNF24, TMEM154, CD200, SCML2, H4C12, FGL2, COTL1, ABHD17B, KMT2E, QSOX1, RCBTB2, LRRC34, PNKD, TFEC, PRKD2, STK39, CLEC12A, AUTS2, GLB1, NUDT19, SAMSN1, PHACTR2, C1orf162, CNN2, BCAS4, VCAN, MCTP1, FAM53B, LAMP2, NRGN, DNAJC1, HLA-DOA, IDH1, ACTA2, THOC3, TBXAS1, RAG1, JAG1, ARL9, RAC2, PXDN, SIRPA, PRAM1, CD33, SOCS2, CD79A, C3AR1, GLIPR2, SERPINB6, ICAM3, AZU1, LGALS3, ARHGAP5, MS4A6A, TNFSF13B, SLC22A4, TBC1D4, ITGB2, DDOST, RNASE2, ATG16L2, SLC16A3, ZCCHC7, GPSM1, GAPT, MSH6, RAB27A, ZYX, TNFSF13, IRF5, MSI2, TP53I3, RAB40C, LBH, SYT1, TPSB2, ERO1B, CRIM1, MSRB1, PINX1, PSTPIP2, ZNF91, ZNF423, APOBR, MAST4, MYO1G, UHRF1, INSR, ARPP21, ALCAM, ISG20, FUCA2, CD79B, PPP1R16B, BLNK, ZHX2, SRGN, CD93, LPCAT2, GAB1, FLI1, FAH, BANK1, LYZ, QTGAL, ALOX5, ELK3, ACTN1, PLTP, DIPK1B, RPS6KC1, CSRP2, EBF1, DENND10, ZC4H2, TENT5A, PAN3, DIPK1A, PRRG4, AASS, DOCK5, BST1, MFSD1, S100A11, CD109, CD36, PDGFA, FES, CD22, LCP2, SSH1, ABHD14A, FAM131B, ARHGEF10, SPRY2, SNX25, TRIB3, KCNN4, CCNA1, CD24, C11orf21, CTSH, FRY, AIF1, ASAH1, MARCKS, RAB32, GNPDA1, H1-3, SNX10, TLR2, RFX2, CDA, IL6R, STX11, TLDC2, PRKCZ, MEF2A, FHL1, PLEK, SLC16A2, TPP1, MLKL, TAPT1, M6PR, CTSS, ENO1, JUP, ASPH, TMEM243, PRCD, CTSC, PAPSS1, MACROD2, NCOR2, CD63, MAPKAPK3, CYGB, AK2, LMNA, TET2, CLEC14A, CD300A, CST3, GRN, SIGLEC10, PLAGL1, FCER1G, NIBAN3, RAB31, PMAIP1, KCNK12, CHST6, WT1, TIMP1, NDFIP1, AEBP1, PCBD1, CEBPB, CLEC2D, HOMER3, S100A6, B4GALT5, FCGR1A, CD302, GALNT10, BCL7A, ENOSF1, CSTA, SLC6A6, PPM1K, ARAP2, ALDH3B1, MS4A7, NR3C1, KCNE3, TCL1A, RIN3, TBC1D16, HNRNPLL, PIK3CB, RFTN1, RNASE3, CD300LF, RCN2, DHRS3, SELL, MAGED4B, KYNU, GLIPR1, ADAM28, BLK, MYB, SLC66A3, BCL11A, VSIR, CARHSP1, CDK14, TULP4, PPP3CC, FMNL2, SQOR, NEK3, HGSNAT, VPREB3, PTPN22, GALNT11, SUMF1, TSPAN13, RRAS2, SLC44A2, CD84, CXXC5, ICOSLG, DUSP3, RHOH, CSF1R, KIAA0930, TPK1, NIPAL2, CD19, STRBP, STAG3, CTSA, RNF130, MXD1, HMCES, UPP1, SLC39A11, PAX5, PYGL, HAL, RHOBTB3, NPY, AGTRAP, UBASH3B, NBR1, CPD, TCF3, CAMK2D, PLAUR, CEBPD, PTPN7, GOLGA8G, TPSAB1, GRAMD1B, STING1, MS4A3, TPM2, ADA2, HMHB1, CD72, MTBP, CD96, DNTT, FCGR2A, GPM6B, LPAR6, SLC40A1, CASP1, EMILIN2, LCN10, NIBAN1, FZD8, SSBP2, ERLIN1, ATXN1, RCAN1, IFNLR1, P4HB, FGR, FYB1, TAGLN2, PGPEP1, CREG1, RAG2, LEF1, WASF1, CYBRD1, CSF3R, MSRB3, EZR, PTCH1, AHR, IL7R

Column: 1755-8794-2-36-S2.xls-Supervised_analyses-Unnamed_6
Genes (13): ZEB2, SRGAP2C, PAX5, TCL1A, CDC50A, MEIS1, EBF1, AK2, HIPK3, ESYT2, CD72, CSRP2, TMED2
